Paper: PMC9251034 (part 3 of 3)
Source: Rummagene, which extracts columns of genes from supplementary tables. Genes are given as human symbols even where the study used another organism, and not in the table's order.

Column: 12864_2022_8722_MOESM6_ESM.xlsx-Table_S6-3-Unnamed_4
Caption: DElncRNAs shared potential innate immune target genes (21 DElncRNAs had cis-regulatory target genes, and 3**6**)  Additional file 6. Innate immunity-related target genes of DElncRNAs
Genes (13): ATF3, DDIT3, DUSP1, EGR1, IFIH1, IFIT1, IL6, JUN, NFIL3, PMAIP1, PTGS2, TET2, TXNIP
